Paper: PMC4760386
Source: Rummagene, which extracts columns of genes from supplementary tables. Genes are given as human symbols even where the study used another organism, and not in the table's order.

Column: PHY2-4-e12681-s001.docx-0-Gene
Caption: Table S1. Gene expression of major ECM components, growth factors, membrane proteins and ion channels in cultured fibroblasts  Click here for additional data file
Genes (215): ANO1 CCN2 CDH1 CDH10 CDH11 CDH12 CDH13 CDH15 CDH16 CDH17 CDH18 CDH19 CDH2 CDH20 CDH3 CDH4 CDH5 CDH6 CDH7 CDH8 CDH9 CDHR4 CLCN1 CLCN2 CLCN3 CLCN4 CLCN5 CLCN6 CLCN7 CLCNKA CLCNKB COL10A1 COL11A1 COL11A2 COL12A1 COL13A1 COL14A1 COL15A1 COL16A1 COL17A1 COL18A1 COL19A1 COL1A1 COL1A2 COL20A1 COL21A1 COL22A1 COL23A1 COL24A1 COL25A1 COL27A1 COL28A1 COL2A1 COL3A1 COL4A1 COL4A2 COL4A3 COL4A4 COL4A5 COL4A6 COL5A1 COL5A2 COL5A3 COL6A1 COL6A2 COL6A3 COL6A5 COL6A6 COL7A1 COL8A1 COL8A2 COL9A1 COL9A2 COL9A3 EGF EGFR ELN FGF1 FGF10 FGF11 FGF12 FGF13 FGF14 FGF16 FGF17 FGF18 FGF19 FGF2 FGF20 FGF21 FGF22 FGF23 FGF3 FGF4 FGF5 FGF6 FGF7 FGF8 FGF9 FGFR1 FGFR2 FGFR3 FGFR4 FN1 HCN1 HCN2 HCN3 HCN4 IGF1 IGF1R IGF2 IGF2R ITGA10 ITGA11 ITGA2 ITGA2B ITGA3 ITGA4 ITGA5 ITGA6 ITGA7 ITGA8 ITGA9 ITGAD ITGAE ITGAL ITGAM ITGAV ITGAX ITGB1 ITGB2 ITGB3 ITGB4 ITGB5 ITGB6 ITGB7 ITGB8 LAMA1 LAMA2 LAMA3 LAMA4 LAMA5 LAMB1 LAMB2 LAMB3 LAMB4 LAMC1 LAMC2 LAMC3 MMP1 MMP10 MMP11 MMP12 MMP13 MMP14 MMP15 MMP16 MMP17 MMP19 MMP2 MMP20 MMP21 MMP23B MMP24 MMP25 MMP26 MMP27 MMP28 MMP3 MMP7 MMP8 MMP9 PDGFA PDGFB PDGFC PDGFD PDGFRA PDGFRB TGFA TGFB1 TGFB1I1 TGFB2 TGFB3 TGFBI TGFBR1 TGFBR2 TGFBR3 TIMP1 TIMP2 TIMP3 TIMP4 TRPA1 TRPC1 TRPC3 TRPC4 TRPC5 TRPC6 TRPC7 TRPM1 TRPM2 TRPM3 TRPM4 TRPM5 TRPM6 TRPM7 TRPM8 TRPV1 TRPV2 TRPV3 TRPV4 TRPV5 TRPV6 VEGFA VEGFB VEGFC
